Paper: PMC6921340
Gene lists read by software from the paper's tables and supplementary files (Rummagene). Names were converted to human gene symbols, whatever the organism studied; row order is not kept.

Column: NRR-15-503.nxml--Proteins_1
Caption: **Table 1**  The 67 cytokine proteins included on the RayBiotech Rat Cytokine Array 67IL-10IL-13IL-17FIL-1aIL-1bIL-1 R6IL-1 raIL-2IL-22IL-2 RaIL-3IL-4IL-6gp130IL-7TWEAK RTREM-1
Genes (10): IL2, IL10, IL7, TREM1, IL22, IL13, IL6, IL17F, IL4, IL3
